Gene lists read by software from the paper's tables and supplementary files (Rummagene). Names were converted to human gene symbols, whatever the organism studied; row order is not kept.

Genes (7): NDUFB8 SCN2A PPARGC1A HBB CD8A SEC13 HSPA1A
Column: 1472-6793-14-2.nxml--Gene

Paper: PMC3944800
